Paper: PMC13777598
Source: Rummagene, which extracts columns of genes from supplementary tables. Genes are given as human symbols even where the study used another organism, and not in the table's order.

Column: v1.xml-Table_2-Symbol
Genes (9): VNN2, IL1R2, DYSF, AQP9, ANXA3, CXCR1, CA4, MGAM, SLC2A14

Column: v1.xml-Table_3-Protein
Genes (8): CXCR1, AQP9, VNN2, IL1R2, CA4, SLC2A14, ANXA3, MGAM
